Paper: PMC6167379
Source: Rummagene, which extracts columns of genes from supplementary tables. Genes are given as human symbols even where the study used another organism, and not in the table's order.

Column: 41467_2018_6354_MOESM9_ESM.txt--Gene
Caption: number of patients with at least one mutation overall, for each gene (Supplementary Data **7**)  Supplementary Data 7
Genes (75): ADAMTS12, ADPRHL1, ARID1A, ATM, B2M, BCL10, BCL2, BIRC6, BTG2, CARD11, CCND3, CD58, CD79B, CDC50A, CREBBP, DDX3X, EBF1, EP300, ETS1, EZH2, FAS, FBXO11, FOXO1, GHDC, GNA13, GNAI2, H1-2, H1-4, HVCN1, ID3, IL4R, IRF4, IRF8, KLHL6, KMT2C, KMT2D, MEF2B, MPEG1, MS4A1, MYC, MYD88, NFKB1, NFKBIA, NFKBIE, NFKBIZ, NOTCH1, NR3C1, PCBP1, PDS5B, PHF6, PIM1, POU2F2, PTPN1, RB1, RBM38, RFX7, RHOA, S1PR2, SGK1, SIN3A, SMARCA4, SOCS1, SPEN, STAT6, TBL1XR1, TCF3, TFAP4, TMSB4X, TNFAIP3, TNFRSF14, TP53, UBR4, USP7, ZC3H12A, ZFP36L1

Column: 41467_2018_6354_MOESM7_ESM.txt--AnnotatedGene
Caption: all mutations including those within coding regions. We found a similar number of peaks (4,40**5**)  Supplementary Data 5
Genes (804): AASS, ABCA12, ABCB1, ABCB5, ABCC2, ABI3BP, ACBD7, ACTB, ADAM2, ADAM23, ADAMTS19, ADAP1, ADARB2, ADCY2, ADGRA3, ADGRB3, ADGRL2, ADGRL3, ADGRV1, ADHFE1, ADORA3, AFF2, AFF3, AGAP1, AGBL4, AGMO, AGTPBP1, AHRR, AICDA, AKAP13, AKAP19, AKAP6, ANGPTL5, ANKHD1, ANKLE2, ANKRD18B, ANKRD30A, ANKRD31, ANKRD44, ANO6, ANTXR2, AP1M2, APBA1, APOB, APOL6, AQP7, AR, ARHGAP22, ARHGAP25, ARHGAP39, ARHGEF10, ARID1B, ARID5B, ARPP21, ASB5, ATG13, ATG7, ATP11A, ATP11C, ATP13A4, ATP6V0A4, ATP6V1A, AUTS2, AZU1, B2M, BACH2, BASP1, BATF, BAZ2B, BCAS3, BCL10, BCL11A, BCL2, BCL2L11, BCL6, BCL7A, BCR, BHMT, BIRC3, BLK, BMPR1B, BMPR2, BNC2, BOP1, BORCS8, BRINP1, BRINP3, BST1, BTG1, BTG2, C9, CACNA2D1, CACNA2D3, CADM1, CADM2, CADPS2, CALCR, CALN1, CAMTA1, CAPZA1, CCDC102B, CCDC146, CCDC172, CCDC198, CCDC60, CCDC73, CCDC88C, CCSER1, CD2, CD28, CD36, CD44, CD70, CD74, CD79B, CD83, CDH10, CDH12, CDH13, CDH18, CDH9, CDK11A, CDK5RAP2, CDYL, CELF2, CEP112, CFAP251, CFAP47, CFAP77, CFHR3, CFTR, CHMP3, CHRM3, CIITA, CLEC2D, CLPTM1L, CNBD1, CNGB3, CNTN1, CNTN3, CNTN5, CNTN6, CNTNAP2, CNTNAP5, COG5, COL11A1, COL22A1, COL4A2, CORIN, COX7B2, CPB1, CPNE9, CRTAC1, CRYBG3, CSF2RA, CSMD1, CSMD3, CSTB, CTNNA2, CTNNA3, CTNND2, CXCR4, CXCR5, DAB1, DACH1, DACH2, DCC, DCDC1, DCHS2, DCLK3, DDN, DDX25, DGKB, DIP2C, DISC1, DLC1, DLG2, DLGAP2, DMAC1, DMD, DNAAF5, DNAH7, DNAJB14, DNAJC6, DNER, DNM3, DNMT1, DPP10, DPP6, DPT, DPYD, DRC11, DSCAM, DTX1, DUSP2, DUSP22, DYNC2I1, EBF1, ECPAS, EDIL3, EDNRB, EEIG1, EFHB, EGLN3, EGR1, EIF2AK3, EIF3E, EIF4A2, EMCN, EML6, ENOX1, ENTPD1, EPHA3, EPHA5, EPHA6, EPHA7, ERBB4, ERC1, ERICH1, ERO1B, ERVW-1, ETS1, ETV1, ETV6, EVA1C, EVI5, EXD3, EXOC4, EYS, EZH2, EZR, FAM135B, FAM13C, FAM171B, FAM186A, FAM221B, FANK1, FAR2, FARS2, FAT4, FBN2, FCGBP, FCRL3, FER1L6, FGF13, FGF3, FHIT, FMN1, FMNL2, FNBP1, FNDC1, FNDC10, FOXO1, FREM1, FSTL1, FSTL5, FTCD, GABRA1, GABRA2, GABRA3, GABRB1, GABRG2, GABRG3, GAK, GALNT13, GALNT17, GALNT9, GALNTL6, GAPDH, GARIN5A, GBA3, GBE1, GCSAM, GHR, GLDC, GLRA3, GMDS, GNA13, GNAQ, GNGT1, GP6, GPAM, GPC3, GPC5, GPC6, GPHN, GPR158, GPR15LG, GPR39, GRAMD4, GRHPR, GRIA2, GRID2, GRIK1, GRIK2, GRM5, GRM7, GUCY1A1, GUCY1A2, H1-2, H1-3, H2AC13, H2AC16, H2AC8, H2BC11, H2BC12, H2BC15, H2BC18, H2BC21, H2BC5, H3C12, H4C11, H4C16, HCN1, HCRTR2, HECTD4, HEPH, HIKESHI, HMCN1, HMGCLL1, HNF4G, HORMAD2, HS3ST5, HS6ST3, HSF2BP, HTR2C, HYKK, IFFO2, IFIT2, IFNA21, IFNAR1, IGFN1, IGLL5, IGSF1, IKZF1, IKZF3, IL15, IL17RD, IL1R2, IL1RAPL1, IL1RAPL2, IL4I1, IMMP2L, INPP4B, INTS6L, IRAG2, IRF1, IRF4, IRF8, ITGBL1, ITPKB, JAKMIP1, JAKMIP2, KCNG3, KCNIP4, KCNJ1, KCNJ6, KCNK2, KCNMA1, KCNS3, KHDRBS2, KIAA0825, KIF1B, KIF26B, KLF2, KLHL1, KLHL4, KLHL6, KMT2C, KRTAP21-2, L3MBTL4, LAMA2, LARP1B, LDB2, LDLRAD3, LGALS16, LHFPL3, LHFPL6, LINGO2, LMOD2, LPA, LPCAT1, LPP, LRCH2, LRFN5, LRIG3, LRMDA, LRP1B, LRRC3B, LRRC4C, LRRTM4, LSAMP, LTB, LUZP2, LY75, LY9, LYN, MAD1L1, MAEA, MAGI1, MAGI2, MAGI3, MAN1B1, MAP2, MAP2K3, MAP3K13, MAP4K1, MARCHF3, MBOAT2, MCCC1, MCL1, MCPH1, MDGA2, ME3, MEF2B, MEF2C, MEGF6, MELTF, MEOX2, MGAT4A, MGAT4C, MICAL3, MIER2, MIPOL1, MITF, MMP16, MOV10L1, MPEG1, MPP3, MPPED2, MS4A1, MSH3, MTUS2, MUC12, MUC4, MUC6, MYC, MYD88, MYH1, MYH14, MYO16, MYO1E, MYRIP, MYT1L, NAALADL2, NALCN, NALF1, NAV2, NBAS, NBEA, NCAM2, NCOR2, NDST3, NDUFS6, NECAB1, NEDD4, NEGR1, NELL1, NFKBIZ, NFYC, NIPAL2, NKAIN2, NKAIN3, NLGN1, NLGN4X, NME7, NOL4, NOL9, NOTCH2, NOX4, NPAS3, NPNT, NPSR1, NRG1, NRG3, NRIP1, NRK, NRXN1, NRXN3, NTM, NTN4, NTRK2, NTS, NXPH1, NYAP2, ODAD2, OLFM1, OPCML, OR2C3, OR4K2, OR5D18, OSBPL10, OXR1, P2RY6, P2RY8, PABPC3, PABPC5, PACRG, PACS2, PAGE2B, PALM2AKAP2, PAM, PAPOLA, PAPPA, PARD3B, PAX5, PBX1, PCBP3, PCDH10, PCDH11X, PCDH15, PCDH17, PCDH18, PCDH7, PCDH9, PCDHGB3, PCGF3, PCLO, PCSK1, PDE1C, PDE4D, PDE8B, PDE9A, PDGFC, PEX13, PEX26, PGAP2, PI15, PIAS4, PID1, PIK3C2B, PIK3C2G, PIK3R1, PIM1, PIM2, PJA2, PLAC1, PLCB1, PLCB4, PLCL1, PLD1, PLD5, PLEKHA2, PLEKHA5, PLEKHG1, PLXDC2, PLXNA4, PNPLA7, POMT1, POSTN, POTEG, POU2AF1, POU2F2, PPARGC1A, PPFIA2, PPM1L, PPP1R12B, PPP1R3A, PPP1R3B, PPP2R1B, PPP2R2B, PPP3R1, PRDM1, PRDM15, PRDM16, PRDM5, PRDM9, PRIM2, PRKD1, PRKG1, PRKN, PRLR, PRR16, PRR20E, PRR5L, PTDSS2, PTGR1, PTMA, PTPRC, PTPRD, PTPRN2, PXDN, QRFPR, R3HDM2, RALGDS, RALYL, RASAL2, RASSF6, RASSF8, RBM33, RBMS3, REDIC1, RETNLB, RFPL4AL1, RFTN1, RHEX, RHOBTB1, RHOH, RIMBP2, RNF144B, RNF150, RNF180, RNF214, RNGTT, ROBO1, ROBO2, RPA3, RPH3A, RPS6KA2, RSF1, RUBCNL, RUNX1, RYR2, S1PR2, SARDH, SBNO2, SDHD, SDK1, SEL1L, SEL1L2, SEL1L3, SELENOO, SEMA3A, SEMA3C, SEMA3D, SEMA3E, SEMA5A, SEMA6D, SERPINA9, SGCZ, SGK1, SGPP1, SH3BP4, SH3GL2, SH3YL1, SHCBP1L, SHISA9, SHOX, SI, SIK3, SIM1, SLAMF7, SLC10A7, SLC13A1, SLC16A7, SLC24A2, SLC2A5, SLC35F1, SLC35F3, SLC35F4, SLC6A12, SLC6A18, SLC8A1, SLC9A3, SLCO6A1, SLIT2, SMOC1, SMYD3, SNTB1, SNTG1, SNTG2, SNX30, SNX8, SOCS1, SORBS2, SORCS1, SOX6, SOX7, SP140L, SPAAR, SPAG16, SPANXN3, SPART, SPATA13, SPATA16, SPATA17, SPATC1L, SPATS1, SPOCK3, SPRED2, SRGAP1, SRPX, ST6GAL1, STK17A, STK17B, STK32B, STOML3, STOX2, STPG2, STPG4, SUGCT, SVOPL, SYNJ2, SYT1, SYT5, SYT6, TAF12, TAFA1, TAFA2, TAGAP, TASOR2, TBC1D22A, TBC1D4, TBCK, TBL1XR1, TBX20, TBX22, TCEA3, TCF7L2, TCL1A, TDRD10, TDRP, TECRL, TECTA, TENM1, TENM2, TENM3, TENT5A, TGM4, THAP4, THSD7A, THSD7B, TLCD5, TLL1, TMC1, TMEM117, TMEM131, TMEM132D, TMEM183A, TMEM232, TMEM242, TMEM51, TMPRSS15, TMSB4X, TMTC1, TMTC2, TNF, TOGARAM1, TOM1L1, TRAM1L1, TRANK1, TRIM44, TRIM48, TRIM49D1, TRPC6, TRPM2, TRPM3, TRPS1, TSNARE1, TSNAX, TSPEAR, TSPOAP1, TTC34, TUBGCP3, TUSC3, UBE2J1, UBE3A, UBE3C, UBE4A, UBR2, UGT2A3, UNC13C, UNC5C, UNC5D, UPP2, URAD, USH2A, USP25, VCPIP1, VIPR2, VMP1, VOPP1, VTCN1, VWC2, WDR74, XBP1, XKR6, XPO1, YBEY, ZBTB38, ZBTB44, ZC3H11D, ZCCHC7, ZEB2, ZFP36L1, ZFPM2, ZIC1, ZMAT4, ZNF148, ZNF169, ZNF285, ZNF300, ZNF347, ZNF385D, ZNF479, ZNF608, ZNF679, ZNF716, ZNF717, ZNF804B, ZNRF2, ZNRF3, ZPLD1, ZSCAN5A

Column: 41467_2018_6354_MOESM6_ESM.txt--AnnotatedGene
Caption: paired DLBCL genomes (cohort details in Supplementary Data 1), we detected between 1,689 and 121,69**4**  Supplementary Data 4
Genes (773): AASS, ABCA12, ABCB1, ABCB5, ABCC2, ABI3BP, ACACB, ACBD7, ACTB, ADAM2, ADAM22, ADAM23, ADAMTS19, ADAMTS5, ADAP1, ADARB2, ADCY2, ADGRB3, ADGRL2, ADGRL3, ADGRV1, ADHFE1, ADORA3, AFF2, AFF3, AGAP1, AGBL4, AGMO, AGTPBP1, AHRR, AICDA, AKAP19, AKAP6, ANGPTL5, ANKHD1, ANKLE2, ANKRD18B, ANKRD30A, ANKRD31, ANKRD44, ANO6, ANTXR2, AP1M2, APBA1, APOB, APOL6, AQP7, AR, ARHGAP22, ARHGAP25, ARHGAP39, ARID1B, ARID5B, ARPP21, ASB5, ATG13, ATG7, ATP11A, ATP11C, ATP13A4, ATP6V0A4, ATP6V1A, AUTS2, AZU1, B2M, BACH2, BASP1, BATF, BAZ2B, BCAS3, BCL11A, BCL2, BCL2L11, BCL6, BCL7A, BHMT, BIRC3, BLK, BMPR1B, BMPR2, BNC2, BOP1, BRF1, BRINP1, BRINP3, BST1, BTG1, BTG2, C9, CACNA2D1, CACNA2D3, CADM1, CADM2, CADPS2, CALCR, CALHM1, CALN1, CAMTA1, CAPZA1, CCDC102B, CCDC146, CCDC172, CCDC198, CCDC60, CCDC73, CCDC88C, CCSER1, CD2, CD28, CD36, CD44, CD74, CD83, CDH10, CDH12, CDH13, CDH18, CDH9, CDK11A, CDK5RAP2, CDNF, CDYL, CELF2, CEP112, CFAP251, CFAP47, CFAP77, CFHR3, CFTR, CHMP3, CHRM3, CIITA, CLEC2D, CLPTM1L, CNBD1, CNGB3, CNTN1, CNTN3, CNTN5, CNTN6, CNTNAP2, CNTNAP5, COG5, COL11A1, COL22A1, COL4A2, CORIN, COX7B2, CPB1, CPNE9, CRTAC1, CRYBG3, CSMD1, CSMD3, CST3, CSTB, CTNNA2, CTNNA3, CTNND2, CXCR4, CXCR5, DAB1, DACH1, DACH2, DCC, DCDC1, DCHS2, DDX25, DGKB, DIP2C, DISC1, DLC1, DLG2, DLGAP2, DMAC1, DMD, DNAAF5, DNAH7, DNAJB14, DNAJC6, DNER, DNM3, DNMT1, DPP10, DPP6, DPT, DPYD, DRC11, DSCAM, DTX1, DUSP2, DUSP22, DYNC2I1, EBF1, ECPAS, EDIL3, EDNRB, EEIG1, EFHB, EGLN3, EIF2AK3, EIF3E, EIF4A2, ELAVL2, EMCN, EML6, ENOX1, ENTPD1, EPHA3, EPHA5, EPHA6, EPHA7, ERBB4, ERC1, ERICH1, ERO1B, ETS1, ETV1, ETV6, EVA1C, EVI5, EXD3, EXOC4, EYS, EZR, FAM135B, FAM13C, FAM171B, FAM221B, FANK1, FAR2, FARS2, FAT4, FBN2, FCGBP, FCRL3, FER1L6, FGF13, FGF3, FHIT, FMN1, FMNL2, FNBP1, FNDC1, FNDC10, FREM1, FSTL1, FSTL5, FTCD, GABRA1, GABRA2, GABRA3, GABRB1, GABRG2, GABRG3, GALNT13, GALNT17, GALNT9, GALNTL6, GAPDH, GARIN5A, GBA3, GBE1, GCSAM, GHR, GLDC, GLI3, GLRA3, GMDS, GNAQ, GNGT1, GNPTAB, GP6, GPAM, GPC3, GPC5, GPC6, GPHN, GPR158, GPR39, GRAMD4, GRHPR, GRIA2, GRID2, GRIK1, GRIK2, GRM5, GRM7, GUCY1A1, GUCY1A2, H1-2, H2AC16, H2AC8, H2BC11, H2BC12, H2BC15, H2BC21, H2BC5, H3C12, H4C11, H4C16, HCN1, HCRTR2, HEPH, HIKESHI, HMCN1, HMGCLL1, HNF4G, HORMAD2, HS3ST5, HS6ST3, HSF2BP, HTR2C, HYKK, IFFO2, IFIT2, IFNA21, IFNAR1, IGLL5, IGSF1, IKZF1, IKZF3, IL15, IL17RD, IL1R2, IL1RAPL1, IL1RAPL2, IMMP2L, INPP4B, INTS6L, IRAG2, IRF1, IRF4, IRF8, ITGBL1, ITPKB, JAG2, JAKMIP1, JAKMIP2, KCNG3, KCNIP4, KCNJ1, KCNJ6, KCNK2, KCNMA1, KCNS3, KHDRBS2, KIAA0825, KIF1B, KIF26B, KLF2, KLHL1, KLHL4, KLHL6, KMT2C, KRTAP21-2, L3MBTL4, LAMA2, LARP1B, LDB2, LGALS16, LHFPL3, LHFPL6, LINGO2, LMOD2, LPA, LPCAT1, LPP, LRCH2, LRFN5, LRIG3, LRMDA, LRP1B, LRRC3B, LRRC4C, LRRTM4, LSAMP, LUZP2, LY75, LY9, LYN, MAD1L1, MAEA, MAGI1, MAGI2, MAGI3, MAN1B1, MAP2, MAP3K13, MAP4K1, MARCHF3, MBOAT2, MCCC1, MCPH1, MDGA2, ME3, MEF2C, MELTF, MEOX2, MGAT4A, MGAT4C, MICAL3, MIER2, MIPOL1, MITF, MKNK2, MMP16, MOV10L1, MPP3, MPPED2, MS4A1, MSH3, MTUS2, MUC4, MYC, MYH14, MYO16, MYO1E, MYRIP, MYT1L, NAALADL2, NALCN, NALF1, NAV2, NBAS, NBEA, NCAM2, NCOA3, NCOR2, NDST3, NDUFS6, NECAB1, NEDD4, NEGR1, NELL1, NFKBIZ, NFYC, NIPAL2, NKAIN2, NKAIN3, NLGN1, NLGN4X, NME7, NOL4, NOL9, NOTCH2, NOX4, NPAS3, NPNT, NPSR1, NRG1, NRG3, NRIP1, NRK, NRXN1, NRXN3, NTM, NTN4, NTRK2, NTS, NXPH1, NYAP2, ODAD2, OLFM1, OPCML, OR2C3, OR5D18, OSBPL10, OXR1, P2RY6, PABPC5, PACRG, PACS2, PAGE2B, PALM2AKAP2, PAM, PANK4, PAPOLA, PAPPA, PARD3B, PAX5, PBX1, PCBP3, PCDH10, PCDH11X, PCDH15, PCDH17, PCDH7, PCDH9, PCGF3, PCLO, PCSK1, PDE1C, PDE4D, PDE8B, PDE9A, PDGFC, PEX13, PEX26, PGAP2, PI15, PIAS4, PID1, PIK3C2B, PIK3C2G, PIK3R1, PIM1, PIM2, PJA2, PLAC1, PLCB1, PLCB4, PLCL1, PLD1, PLD5, PLEKHA2, PLEKHA5, PLEKHG1, PLXDC2, PLXNA4, PNPLA7, POMT1, POTEG, POU2AF1, POU2F2, PPARGC1A, PPFIA2, PPM1L, PPP1R12B, PPP1R3A, PPP1R3B, PPP2R1B, PPP2R2B, PPP3R1, PRDM1, PRDM15, PRDM16, PRDM5, PRIM2, PRKD1, PRKG1, PRKN, PRLR, PRR16, PRR20E, PRR5L, PTDSS2, PTGR1, PTMA, PTN, PTPRC, PTPRD, PTPRN2, PXDN, QRFPR, R3HDM2, RALGDS, RALYL, RASAL2, RASSF6, RASSF8, RBM33, RBMS3, REDIC1, RETNLB, RFPL4AL1, RFTN1, RHEX, RHOBTB1, RHOH, RIMBP2, RNF144B, RNF150, RNF180, RNF214, RNGTT, ROBO1, ROBO2, RPA3, RPH3A, RPS6KA2, RSF1, RUBCNL, RUNX1, RYR2, S1PR2, SARDH, SBNO2, SDCCAG8, SDHD, SDK1, SEL1L, SEL1L2, SEL1L3, SELENOO, SEMA3A, SEMA3C, SEMA3D, SEMA3E, SEMA4D, SEMA5A, SEMA6D, SERPINA9, SGCZ, SGK1, SGPP1, SH3BP4, SH3GL2, SH3YL1, SHCBP1L, SHISA9, SHOX, SI, SIK3, SIM1, SLAMF7, SLC10A7, SLC13A1, SLC16A7, SLC24A2, SLC2A5, SLC35F1, SLC35F3, SLC35F4, SLC6A12, SLC6A18, SLC8A1, SLC9A3, SLCO6A1, SLIT2, SLITRK2, SLITRK3, SMOC1, SMYD3, SNTB1, SNTG1, SNTG2, SNX30, SNX8, SORBS2, SORCS1, SOX6, SOX7, SP140L, SPAAR, SPAG16, SPANXN3, SPART, SPATA13, SPATA16, SPATA17, SPATC1L, SPATS1, SPOCK3, SPRED2, SRGAP1, ST6GAL1, STK17A, STK17B, STK32B, STOX2, STPG2, STPG4, SUGCT, SVOPL, SYNJ2, SYT1, SYT5, SYT6, TAF12, TAFA1, TAFA2, TAGAP, TASOR2, TBC1D22A, TBC1D4, TBCK, TBL1XR1, TBX20, TBX22, TCEA3, TCF7L2, TCL1A, TDRD10, TDRP, TECRL, TECTA, TENM1, TENM2, TENM3, TENT5A, TGM4, THAP4, THSD7A, THSD7B, TLCD5, TLL1, TMC1, TMEM117, TMEM131, TMEM183A, TMEM232, TMEM242, TMEM51, TMPRSS15, TMSB4X, TMTC1, TMTC2, TNF, TOGARAM1, TOM1L1, TRAM1L1, TRANK1, TRIM44, TRIM48, TRIM49D1, TRPC6, TRPM2, TRPM3, TRPS1, TSNARE1, TSNAX, TSPEAR, TTC34, TUBGCP3, TUSC3, UBE2J1, UBE3A, UBE3C, UBE4A, UBR2, UGT2A3, UNC13C, UNC5C, UNC5D, UPP2, URAD, USH2A, USP25, VCPIP1, VIPR2, VMP1, VOPP1, VTCN1, VWC2, WDR74, XBP1, XKR6, YBEY, ZBTB38, ZBTB44, ZC3H11D, ZCCHC7, ZEB2, ZFP36L1, ZFPM2, ZIC1, ZMAT4, ZNF148, ZNF169, ZNF285, ZNF300, ZNF347, ZNF385D, ZNF479, ZNF608, ZNF716, ZNF717, ZNF804B, ZNRF2, ZNRF3, ZPLD1, ZSCAN5A
